Paper: PMC5456070
Gene lists read by software from the paper's tables and supplementary files (Rummagene). Names were converted to human gene symbols, whatever the organism studied; row order is not kept.

Column: pone.0178408.s009.xlsx-up_shared_chen2006-gene
Caption: 48 up-regulated human genes identified by Chen et al., we found that 20 genes (**S6 Table**)  Genes up-regulated by RV in both murine and human cells.These genes were identified to be up-regulated in our study by RV1B in murine cells and also were found by Chen et al. (23) to be up-regulated by RV1B in human cells.(XLSX)  Click here for additional data file
Genes (20): BST2 CXCL10 CXCL11 DDX60 GBP1 IFI35 IFI44 IFIH1 IFIT1 IFIT3 IRF7 ISG15 MX1 MX2 OAS2 OAS3 RSAD2 RTP4 STAT1 XAF1
